Paper: PMC2776969
Source: Rummagene, which extracts columns of genes from supplementary tables. Genes are given as human symbols even where the study used another organism, and not in the table's order.

Column: pone.0007885.s004.xls-Sheet1-XAR_genes_having_orthologs_in_G_gallus
Caption: 5 shows the Ka/Ks values plotted over the location of the genes (see also **Table S2**)  Synonymous and non-synonymous substitution rates of gene pairs constituted of XAR genes and their orthologs in G. gallus.(0.11 MB XLS)  Click here for additional data file
Genes (50): GPR34, ADGRG2, TBL1X, MAOB, PTCHD1, NDP, SMS, OTC, IL1RAPL1, EFHC2, MED14, EIF1AX, PRKX, PRRG1, ZFX, NHS, SAT1, PDHA1, LANCL3, P2RY8, SYAP1, MBTPS2, MAOA, PDK3, CTPS2, TAB3, PRDX4, CNKSR2, RPS6KA3, ACOT9, MAP7D2, SCML2, SH3KBP1, TSPAN7, RBBP7, ATP6AP2, EIF2S3, MXRA5, SRPX, BCOR, NYX, GK, CDKL5, TXLNG, XK, PHKA2, PHEX, CYBB, DDX3X, SMPX
